Gene lists read by software from the paper's tables and supplementary files (Rummagene). Names were converted to human gene symbols, whatever the organism studied; row order is not kept.

Genes (22): FABP3, WNT7A, TENT5B, TMEM139, HMOX1, HSD17B14, LCN2, FZD2, RHPN1, HPDL, AREG, G0S2, S100P, TLR2, ALPP, ID3, DHDH, KRT17, TM4SF19, TRIB1, GDF15, ITGA2
Column: PBA-2-11905.nxml--Unnamed_4
Caption: DNA replication and repair was seen in keratinocytes treated with 100 µg/mL of CPF (**Table 3**)  Regulation of genes involved in DNA replication and repair, the cell cycle and apoptosis, following treatment of keratinocytes and HMEC-1 cells with CPF20 µg/mLDNAPol ɛDNAPol αPCNATOP2FEN1DNA ligase 1Cyclin ACyclin BCyclin DCyclin EAPCCDK1 [p34]CDK2CDK4CDK6E2F1E2F2DP1CDC25ACDC25BCDC25CAurora AAurora Bp21GADD45αGADD45βp53BRCA1ATMATRPARP-1FasR (CD95)Caspase 3Caspase 7BAXBIMPUMABIKBCL-XLNOXA

Genes (22): TCEAL1, BAX, BIK, CDC25A, E2F2, CDK6, PARP1, E2F1, PCNA, APC, CDC25B, CDK4, TOP2A, BCL2L11, ATR, CDC25C, PMAIP1, FEN1, BBC3, ATM, BRCA1, CDK2
Column: PBA-2-11905.nxml--Gene

Paper: PMC3417697
